Paper: PMC11735110 (part 2 of 4)
Source: Rummagene, which extracts columns of genes from supplementary tables. Genes are given as human symbols even where the study used another organism, and not in the table's order.

Column: jci-135-183219-s077.xlsx-A_Psoriasis_shared_DEGs-Unnamed_9
Genes (1787): EEF1E1, SLC16A6, WASHC4, RAI14, LYPD1, NPY1R, PBXIP1, LAT2, OCA2, PDCD1, ZFAND6, DOK2, PRELID1, FOXN2, RNASE6, SARM1, UQCRFS1, CDHR1, ATP6V1G1, MEF2D, GSTA3, ARL5B, SEMA6C, FAM111B, CD37, GREB1L, LTBP1, BIRC5, TMPO, GBP1, IFI44L, CCNA2, MCUB, IRAK2, DEPDC1, LILRA5, CLEC3B, NCAPG, BRCA2, CGNL1, RAB38, FMNL1, PPARGC1A, BID, MMP19, MAD2L1, SP140L, FAM20A, MTHFD2, CYBB, HLA-DPB1, CTLA4, NAMPT, ABO, ADAMDEC1, DBP, APOL3, PYROXD2, A2ML1, BCAS3, BZW2, MEFV, FURIN, ATP12A, CAPZA1, UBA6, PLSCR1, IL4R, KLF9, SLC2A4, ABCA8, COL17A1, SLPI, AP2S1, CD69, SAA1, CRLF1, STEAP4, MALT1, TOP2A, IRF7, GPR4, IL18RAP, SLC43A1, HIF1A, TNFSF14, ZNF703, TMEM126A, FCGR3A, CD2, STRAP, SULT2B1, ATP1B1, PI15, FBXO17, LAMTOR4, LRRC55, EPN2, LYZ, TCEA3, GPX3, CMAS, ZNF875, PER1, SLC43A2, RAB3B, CKB, CACNB1, CSTA, OAS2, TUBA1A, TMEM116, TNFRSF21, KANK4, S100A12, TMEM45A, C1R, XBP1, SLC5A1, FOXRED2, PRF1, PSMA1, KIF11, SGK1, CYBRD1, ARPC3, HSPH1, PLA2G4E, KCNA6, SH2B3, SRPRB, SHC2, WNT2, EPN3, NEUROD2, OLFM1, DDX60, EPOP, SUCNR1, SPRR2D, LCK, CASP7, INA, PPIL1, GHITM, HAS3, CCND1, NOS2, LMNTD2, ICAM1, PSMD6, PLAT, ARMCX4, NUDT15, SLC13A3, MYO1F, CD247, CTSF, CAMK2B, AKR1B15, FAM43A, NES, ARHGDIB, GOT2, PCP4L1, GDPD2, ARVCF, ATP2B2, CCT8, ADAMTSL3, KIF1A, PLCXD2, LRRC59, COL6A3, ALDH5A1, DDX21, NRBP2, VSNL1, PRDX1, IGFL1, CERS3, PARP12, TRPV6, VWA5A, KRT17, PRSS22, SLAMF6, CYB5R3, CARHSP1, FSTL4, CTSZ, ARHGAP11A, TRIM22, SUN1, EPHX2, PELI2, AOAH, IL10RA, KLK6, SAMD9, CR1, ORAI1, HEATR5A, IFI27, HSPB7, SLC18B1, ZNF224, NEURL1B, SAXO4, CYP24A1, TREM1, TCP1, IGF1R, DTX3L, TLR2, IKZF3, CORO1A, IRS2, SLC60A1, ABCC1, TCEAL3, AIF1, CXCR2, DYRK1B, MRPL13, MPZL2, TMEM86A, EIF4EBP1, RND1, ADAM19, G6PD, PLGRKT, MAPK6, TUBB6, TSNARE1, DUSP1, C10orf67, LIPG, KY, MX2, TESK1, WNT3A, IRX1, MYOM2, GLUL, TPPP3, FGFRL1, CBX7, WSCD1, ATP6V0A4, COL4A1, EEF2K, CCL3, ANGPTL4, NFIC, CLSTN2, CNIH1, PRSS23, FOXE1, ALOX5AP, ZNF250, XPOT, CACNA1H, THEMIS, SERPINB4, REN, MTCL1, CD3D, CDC25B, DUSP14, GART, ARSF, CDC50B, AGAP2, CRISPLD2, GPRIN3, SOX7, TNNT3, TRMT9B, DEPDC1B, ADGRF1, ZNF626, TMEM40, HAPLN3, SKA3, S100A9, RNF11, LCN2, ACER3, PSMA3, ABCA2, BEST2, RETREG1, DOK3, TMPRSS11D, BUB1, HS3ST1, CA13, RNASE7, CA9, KLK1, SPEG, ZC3H6, RAB10, TNC, AACS, PI3, SIGLEC14, TWF1, MRPL32, PLXNA2, KRT6C, DMD, CAMK4, LUM, AHCY, PNO1, NOP53, SEC24D, PSCA, LAMA5, ZNF605, HMGCS2, LILRA6, UQCRQ, SPOCK2, ANO9, EPHB6, FOS, SLC4A7, SPRR1B, CHST11, NCCRP1, FA2H, LGMN, ANO1, SPP1, CNNM4, TMEM176A, AURKA, COL16A1, BTC, CCNA1, ABCE1, CYP7B1, DDR1, ZNF665, CDC25A, CIMAP1C, TCEAL4, C3AR1, HSPA2, PITPNM3, PTTG1, GBA1, CHAD, EZH1, PCNA, LHFPL2, TENM4, PTMS, KRT77, SCEL, SLC16A5, NCF2, PSME2, IFI44, PSMC4, PITPNC1, LAMC3, CLDN17, ZNF577, PCSK2, CHAC2, WFS1, TOGARAM2, ALDH1A3, GMFG, PGM2, MYO3A, KYNU, GPR183, PLEKHG7, PLA2G2F, ELOVL7, NCOR2, TIMP3, USP18, STEAP1B, SHC1, IL36RN, ZNF34, PSMA4, SIPA1L2, AK7, EIF4E, HRNR, SH2D1A, P2RY10, FBXO27, FAM169A, IL7R, PTPN21, CYP26B1, DCST2, SOX6, ATP5MC3, NMI, PSMA5, AKIRIN2, CXCL13, NCOA7, EIF2AK2, LCE3D, MX1, GSTM2, VDAC3, CD53, EPGN, RGS1, SQOR, NDUFAB1, CD163L1, GAL3ST4, GBP4, SOD3, RHOH, KLHL6, MAPK15, TUBB2A, PKD1, SSBP1, SAMD9L, CCR4, TLE2, HMOX2, TGFBI, SAMD8, KYAT3, CYP4F12, MLKL, LUZP2, RAPGEFL1, ZNF439, GJC2, HELZ2, TBXAS1, RAN, IL17A, SLC1A6, ACADL, EHF, FSCN1, TTC9, PGBD5, SLAMF1, NEFL, SLAMF8, C12orf75, SYT17, CXCL10, STAT4, ELL2, MAPT, CASKIN1, ACTR3, SUB1, ANKRD18A, TNFRSF10B, DENR, TNIP3, SELPLG, SLC15A1, MSMO1, MELK, LAIR1, UGCG, IVL, PPP1R13L, PLLP, CCRL2, NIPA2, FABP5, PANX1, SOST, WNT5A, ACAP3, IFITM1, SERPINA12, SSC5D, DCAF4, CA3, SNCA, CEP55, PPIF, TOP1, MAPK8IP1, MATN2, WIF1, GIT1, ADAMTS4, GSDMA, CXCL1, ARHGAP15, FOSL1, ZMPSTE24, GSTM3, ADGRB1, PPP4R1, TYROBP, SLA, PNP, PPP1R1B, ISG15, PAIP2B, CD14, COL21A1, C3orf52, BTBD16, TNFAIP2, APBA1, SPACA6, LIPA, CBX3, ARHGAP25, TDG, ANGPT2, HPRT1, LYN, KIF23, AZI2, LTBP4, LMX1B, SPRR2B, SPON2, RDH16, CNTNAP3, EFNB2, LAMP5, GRIP1, ZBTB16, RELL1, PYCR1, FCGR2A, SLC16A1, JAG2, IL23A, PARP9, SLC2A4RG, IL13RA1, FERMT1, SLC41A2, ZDHHC11, RHOB, CSF2RA, RDH12, CD93, ST8SIA4, MRPL15, GBP3, TRPV4, SUCLG1, MAGI1, CCN5, SLFN5, TCAF2, IGFL2, USP14, CSF3R, CD80, NT5C2, FBXO45, EDN3, GPC1, CDK1, CFAP70, HLA-DMB, CCNC, ZNF358, RORC, SERPINB9, PDZK1IP1, FHOD3, ITM2A, RAB26, ALPL, MYCL, KCNJ2, ARHGEF26, CD48, LDB1, PRDM1, ALOX12B, ANKFN1, ATP5PB, ATP5F1B, RAP2C, SPRR2A, S100A7, APOL1, PRELP, CCR5, CILP, TNFRSF9, BMP3, ABHD17C, RIPOR3, GYG1, FCGR3B, PRKCH, UPP1, SEMA3D, NAA15, PLEKHH1, ARHGEF28, PAMR1, NDC80, NDNF, PDCD1LG2, LMAN1, THRA, H6PD, SLIRP, BZW1, USP6NL, DNASE1L3, GABRA4, LGR5, FAM162A, TMC5, PPP1R16B, NAA50, LCP2, LSP1, CAMSAP3, HERC6, SKAP1, CD86, ITK, DCBLD1, EPPK1, P2RY13, CDH12, TMEM8B, ZSCAN18, SQLE, FGFBP1, WDR53, GLTP, TGM3, RXRA, PITX1, CDH26, ENTPD7, MID1, SLC25A5, S100A16, FZD5, KNDC1, DSC2, IL17RE, EIF3J, TMEM171, FSIP2, MPZL3, ADAM23, MAP4K4, ID4, CHAC1, TRAF3IP3, PDLIM4, UBE2G1, SCO2, FBXW11, HSPA5, ASPM, CYP3A5, WDR72, SYT8, POMP, BCORL1, PLA2G4D, TNS4, TNNT1, MS4A7, CDKN3, YME1L1, KLHDC7B, DAAM2, CMYA5, PRR12, FAM227A, PTPN7, TMEM63C, DGKQ, CXCR4, SLC6A14, RBBP6, PHKG1, CLCN3, TNFRSF1B, EFHD2, IL19, VRK2, MPHOSPH6, EPHX3, SELENBP1, SLC4A8, CWH43, ADA2, MT1X, PRODH, YWHAQ, AGFG2, LEPR, GPR34, CD28, DBF4, NOS1, TMEM132A, FAM13A, ASAP3, GCH1, TGM6, SLC41A1, COCH, TMPRSS4, MINPP1, TMEM176B, GJB2, TBC1D17, NKG7, SELE, CYCS, CD3E, ACP5, PTPRS, TP53I11, GPC3, NPM1, GLI3, GPR15, SLC25A27, ZNF606, PRSS27, RBM47, SOD2, TMEM132C, CEP126, MFAP3, HPGD, SGSM2, NTN1, RAP2B, KIF2A, F2R, CALB2, NLRC4, YES1, POU3F1, IFITM3, CH25H, BST2, RNF222, DOCK2, SYK, KRT6B, ACSBG1, TFEC, ASPHD2, CNTNAP2, LDHA, MAST1, AQP7, CTSC, PLA2G6, RAB27A, NFE2L3, LRRN3, COTL1, LGR6, MYO3B, P2RY6, SLC31A1, B2M, CHRM1, MDGA1, HOMER1, SGO2, LAPTM5, NISCH, ZNF445, ADAM33, ASCC3, ZC3H12A, MT4, GLMN, CXCL11, PBK, HSPA1A, COPS3, CAPS, PAPLN, TMEM165, MUC4, PIDD1, CFB, OTUB2, GTF3C6, UTP11, IDO1, CLDN16, PLCXD1, SIPA1L3, NRBF2, OSBPL5, MRPL47, GOT1, SOCS3, TUBA1C, WHRN, HK3, IL36A, IL15, SPTLC2, MREG, CD84, GZMB, MEGF6, SPRR2F, CCNF, CHRNA9, IGFBP5, DNM1, SPTSSA, IL32, MPEG1, JADE1, GBP6, DBX2, ACADSB, EID3, MPZL1, CCNE1, CSTB, PDZD2, ALAS1, XDH, CACNB4, IFI6, ARHGEF40, POLR3G, KRT16, MAFK, RAB31, HCK, SEL1L3, PRKCQ, C1QBP, DNAH9, GINS3, TRIM14, TXNRD1, TC2N, TTK, CLDN23, DST, ADGRL3, ARHGEF5, FAM13C, GLI2, SLC11A1, CPA4, ANKH, SOCS1, KLF15, PDE3B, SLC25A29, MYO1B, IFIH1, FBLN1, MOB4, GPR68, BATF2, SLC28A3, CLDN8, OASL, SAMHD1, RAB1A, RUBCNL, CATSPERG, KPNA2, COL28A1, CMPK2, COL4A2, ARHGEF10, NGEF, CES4A, CCDC127, NRTN, GCNT4, HSD11B1, SLC7A11, PNMA8A, JADE2, PNRC2, MNDA, MAPRE3, UBE2F, CXCL16, CALR, FMO5, CASP4, SUSD2, SCIN, COX5A, HSPA12A, TRIM15, GALNT6, CCL22, ITPR1, DPYD, SERPINB3, TNXB, IFNGR1, CYP2W1, FCHSD1, ACSS1, ANO8, C1QTNF7, RUNX1, TMPRSS11E, ATP11B, TMED5, NOCT, POU6F1, NEIL1, SLC47A1, ACSF2, TCF7L2, MAP3K9, CDK5R1, FMNL2, CKAP4, SEC23B, BCAR3, FUT2, IL37, ST6GALNAC1, CRABP2, PNPLA7, TRABD2B, KRT31, EIF5, TMPRSS11A, MYH11, PAX9, LTB, DLG2, LPXN, ABCG4, ZNF652, NSDHL, PER2, ADRB2, LSAMP, LILRB1, HLF, ABLIM2, WFDC2, C1QA, TSPYL2, NFIX, ANKRD2, ZNF662, HPSE, ZNF273, MANF, BCL2A1, TFG, MTURN, CD5, TNFSF10, BAK1, FAM131A, SHF, DDIAS, BMP2K, UQCRH, AMMECR1, GALNT15, SLC2A3, PSMD1, DEFB4B, MYO1G, ZNF518B, GGCT, SMIM10L2A, SLC45A4, PUDP, CCDC71L, PGAM1, IFIT3, JAML, SCYL2, TEF, CDC20, WNK2, SH3TC2, POLB, SIDT1, OSMR, CTSL, PGLYRP4, FYB1, AP1S3, PTAFR, LRRN4CL, CXCL2, KLK10, EDIL3, ENDOU, IL36G, UST, KIF20A, HIGD1A, STEAP1, ITSN2, DCUN1D3, ETHE1, EIF4A3, ENKUR, YBX2, HPCAL1, S100A2, CRYL1, FUT3, HS3ST3B1, SLC1A5, PRRG4, CLEC4E, SNX20, LIPN, TRMT6, QSOX1, MME, PHYHIP, HELLS, IL2RA, NLRX1, NLRP1, CTSS, EMX2, UBE2L6, SLCO2B1, EDN2, SNX10, ZNF528, VAV1, C1QB, CHL1, C14orf132, PLAU, SPRR3, CIART, KCNA3, CALM1, BRD3, LPIN2, S100A8, CRCT1, IL31RA, RAP2A, SLC6A2, CSGALNACT1, FGR, CRY2, CXCR6, LCE3E, CD24, CYP4B1, AGPAT5, ZNF395, TXNDC9, C5orf46, LPCAT4, GATA3, CLEC2A, PUS7L, TXNDC17, GPRC5C, ZNF284, ELF3, IFI16, CD40LG, NETO2, AHNAK2, MST1R, LCE3A, CPXM1, TSPOAP1, SUSD4, ME1, ABCC3, ATP5F1C, GPR171, HSPE1, PNPT1, DDB2, RAB40C, MSMB, MXD4, MAP3K5, PLEKHG5, SLC26A4, FZD8, MISP3, PRICKLE2, STRIP2, CRIP2, UGT3A2, SEC61G, CKS2, PDZRN4, ID1, CORO2B, SHROOM2, PDK4, FGD3, GZMA, WEE1, CYTIP, CYP1A1, MYADM, MARCKS, LFNG, MMP9, PALM, RCSD1, TRPM6, KRT24, ISM1, HM13, CHI3L2, GJA3, SRM, TNFSF8, IRX5, STAT1, FAM117A, ZNF471, PTGER3, TPI1, ATOH8, AASS, TGFBR3, ILDR1, FAM234B, ADAM9, ZBTB4, PSMA7, PRELID3B, PLAUR, SDC4, NTF4, LGALS2, ZDHHC13, TRAPPC6A, HSPA14, SEC61B, PTPRC, COX7B, WFDC3, MMP25, CD163, ITPKB, KRT6A, BLNK, SLC27A1, DACT2, VNN1, RFX2, PIK3R5, RGMB, PER3, SLCO3A1, TCTN2, TIMM17A, DRC3, VMP1, KAT2A, SLC22A5, HSPA4, CCNB1, FAM3D, CROCC, KCNK10, TEX101, C1S, P4HB, AHDC1, GK, SLC16A9, HDAC5, SEMA4G, ITGA11, CACNA2D2, BCAN, STS, CD6, PDIA6, CBX2, HSP90B1, DDX52, HTR7, SLC39A6, OAS3, GPR17, CNTNAP3B, NWD2, EVI2B, XPC, EPSTI1, ZDHHC21, LTF, TPPP, RB1, EIF2S1, SORBS1, SAMSN1, DOCK11, ARG2, PGLYRP2, APOD, RALB, ANKRD33B, HEPHL1, NDC1, MYO1H, CD47, CD36, SYNE1, CXCL8, PCDHGA8, PLEK, PGD, GAS6, GDPD3, PYHIN1, JCHAIN, FXYD6, COPS2, MYH14, HLA-DQA1, SLAMF7, MYOM1, LAMC2, ATP1A2, CYTH4, EFEMP1, CLPX, SRGAP2, PON2, TRPV3, ELOVL5, LCP1, MANSC1, WNT9A, PLXNA3, CXCL9, IRAK3, ADCY2, IL34, ITGAL, MTMR11, CCR7, DNMBP, MAMDC2, SERP1, PCDHGA6, ZNF793, AFAP1L2, SORBS3, ACACB, TMEM123, TPBG, LRP4, SUCO, DKK3, CYP4F22, DCHS2, CHP2, SNRPF, SDHB, HS1BP3, CNTFR, CD83, LAMB4, KCNMB4, CXCL17, ZNF862, PTPN22, NLRC3, DGAT2L6, KRT15, PRLR, CENPE, CD8A, LMNB1, CD177, HSPA8, ERH, DNAJB2, UBE2N, CCT6A, ITGB2, LONRF1, CASP10, WLS, TDO2, ALOX15B, MECOM, RASSF4, MRNIP, NRXN3, ANKRD35, SASH3, ATP6V1D, SLC46A2, CACNB2, B3GNT5, GDA, ELK3, EPHB2, CST7, PDSS1, DHRS9, STAT3, DDX60L, COL4A5, PTCH1, PTGS1, RTN4RL1, WNT7B, JPH2, NCKAP1L, AKR1B10, PGK1, FPR3, MRPL3, RGS18, SLITRK2, JAK3, KCNJ15, DNAJB11, ZNF704, CEMIP, DDHD1, NYNRIN, UQCR10, CSF2RB, CHST1, SMPD3, CD96, HIF3A, RND3, CD226, SEMA7A, HS3ST6, ADAP2, PPOX, PTX3, CDON, CD300E, BMPR1B, NLRP2, SACK1A, TACC2, FREM2, ZNF770, ACOT7, GREM2, XAF1, SCUBE1, IRF8, SELL, NRP2, FERRY3, ACTR2, TMSB10, TLL1, RAC2, HK2, TNNI2, CENPN, STK17A, PSAPL1, SGSM1, TST, SDR9C7, CCT2, APOL6, SPIN4, PPIB, KIAA1549L, KLF8, ATP1B3, COXFA4L3, SNTB1, ITPR3, MXD1, PHLDB1, RSAD2, SNCG, GPR65, SNRPG, ILF2, ERCC6L, MMP12, SRMS, SLC26A9, SLC16A3, UCP2, EPHA2, KLK13, NABP1, TLR8, TSHZ2, CSPG4, PLEKHG6, GPT, MCOLN2, WDFY4, APBB1IP, DES, PSMD12, FPR1, SLC22A17, JDP2, SCD5, VASH1, NCAM1, ELFN2, COQ8A, ECT2L, GBP5, ETNK2, SERPINB13, FH, ZNF831, GTF2IRD2B, RALGDS, ZNF677, LGALS3BP, PLEKHN1, RASGRP1, ST6GALNAC2, OAS1, MMP28, HSD17B2, GPR141, SHISA9, SLC1A2, PRSS3, ANKRD31, LRP2BP, ARL11, RRM2, ACP7, TOM1L2, TOX3, S100P, RNF223, CAPN3, UNC93A, FASLG, MLXIP, LCE3C, HYAL4, BBS2, TPRN, EVI2A, CGAS, TUBB4A, TRIM35, RNF149, PLA2G3, RPL22L1, SRGN, PAPSS2, TIMM8B, ARF4, EGFL6, SPRR2E, AUNIP, GFOD2, PDZD4, CLDN1, ENO1, KBTBD8, ATG16L2, CD274, VCP, SYNE2, PLBD1, CNTN2, NAV3, RAB11FIP3, DNM1L, GNLY, TSLIG3A, SH2D4A, CLEC7A, CLCA2, TYMP, PIK3AP1, S100A11, HAL, EHD4, AWAT2, TXNL1, RGS20, CEP68, LRP8, BMAL2, TNIP1, ABCA12, HLA-DPA1, PLOD2, DZIP1L, AMPD3, HAVCR2, RSPO1, SERPINA1, ECT2, PLCH2, HMOX1, NPTX1, PPARD, MACO1, SNCAIP, PSMB6, CYSRT1, CRIP1, GJB4, ENG, ALDH3A2, FPR2, TIGIT, SOX10, LYPD6B, DLGAP5, PALD1, EDA, IRX6, APOE, BTNL9, CD4, CALML3, NRIP1, NT5C3A, GJB6, IKBIP, SOX5, FCER1G, DENND1B, SLC25A33, SAT1, RASSF2, MMP1, CD209, ADH1B, TGM1, LDHB, CCDC69, MS4A6A, CD74, TRIM10, LILRB4, METAP1, COBL, DYRK3, PRKN, CCL4, IGSF6, SLC23A2, MSR1, CABLES1, CLSPN, SAMD4A, CCR1, TREX2, NIPAL4, KIF20B, IQCN, SFXN3, SPRR1A, SERPINB1, F3, COL6A6, BACH2, SYNPO2, PRUNE2, PLIN5, ATP6V1B2, FAM110C, P4HTM, LAP3, MLPH, NUP210, NUPR1, PTPRE, MFSD1, P2RX7, CCL20, SCARA5, SMOX, HMGB3, HLA-DRB1, PARP14, SH3BGRL3, HLA-DRB5, TMEM132B, C6orf62, CLDN12, ZWILCH, ARL9, TINCR, APOL2, DUSP6, S100A7A, TAGAP, CASP5, KLK8, CRYAB, GM2A, BRINP1, DEFB4A, HRH2, PDZD7, OSTC, PHYHD1, ITGAX, PRRC2B, ENHO, SFXN1, TG, CDH3, TGFA, MAT1A, UCHL3, OSM, WNT2B, SFTPC, TICRR, MAML2, ICOS, LGI3, BOC, SMC4, IDH3A, HS3ST3A1, LRG1, GNA15, CKMT1B, USP38, COL15A1, IL4I1, CCT5, TXNIP, KNL1, AIM2, TTC39A, MSRB1, KCNC4, ZNF440, SKA2, PIK3C2G, TDP2, ADAM12, PPA1, STUM, CD3G, LILRB2, IL21R, IFIT5, CNOT6, CNFN, TCN1, IKZF1, ZNF717, HBEGF, KCTD17, LAMP3, SYNGR1, ATP5PF, CNDP2, ITGA4, METTL9, PIGA, RHCG, FZD2, HLA-DRA, INSYN1, NOL3, SH3GLB2, PIK3CG, DMTN, ERO1A, CARD6, LILRB3, ZNF135, HCLS1, MYEOV, IL20, NR4A3, PTGIS, TPD52L1, ZNF865, GPAT3, C1QC, TMEM43, TMEM45B, IFIT1, GNPNAT1, CD38, ADCY6, THY1, C12orf56, SCD, GALNT16, SMAGP, ZBP1, CTPS1, LCE5A, GLB1L3, PHACTR3, GAN, KLRB1, CCL18, MCM6, ADRA2B, CATSPERB, CASK, TSC22D3, ESPN, CMTR2, IL1R2, GCLM, ARG1, SERTAD1, DIO2, NSF, STARD4, SCNN1D, LRRC20, CAB39L, GPC2, CCL5, ERBB4, D2HGDH, APOL4, MYO7A, ZNF585A, OLFM2, MCF2L, PSMD14, MFSD2A, ATP13A3, NR1D1, GSTO1, INHBB, SLC30A2, DSG3, B3GALT5, TMPRSS6, CIITA, STIL, MCC, RAB5A, CHADL, NPM3, GGH, ZNF217, CTSB, FHL1, KLC3

Column: jci-135-183219-s077.xlsx-A_Psoriasis_shared_DEGs-Unnamed_13
Genes (1734): ZNF224, DOCK2, COL16A1, SFRP1, SLC28A3, ALAS1, SOST, CHIC2, ADAM12, OSTC, RDH12, SRPRB, NCOA7, SSBP1, HAVCR2, TOP2A, UBE2L6, NPTX1, TNFSF8, RAB27B, IFI27, NT5C3A, CDH26, ZNF440, NRBP2, SUCO, COXFA4, PBXIP1, ZDHHC8, PLCXD2, PHACTR3, CMPK2, ITK, HSPH1, NRP2, HSP90B1, DNAJB11, PCSK2, CATSPERB, DOK2, SLFN5, ITGA4, GGH, SLC31A1, PRUNE2, ARG1, ATP6V0E1, TCN1, HPCAL1, GPRC5C, CDKN1A, FAM117A, TIMM8B, SNX6, DAAM2, LCN2, IL32, ARL9, ZBTB16, WFDC3, PLXNA3, NID2, PSMA3, CLDN8, RGS18, TNNI2, ATXN10, HEATR5A, SLAMF7, CDH3, MAPT, SYPL1, ZNF395, HSPA4, BRCA2, PSMB1, S100A7A, MTCL2, ATOH8, ICOS, PTGIS, CCR5, TTC39A, PRRG4, MYH14, USP14, AHNAK2, CLCA2, CTPS1, RAP1GDS1, OAS3, SMC4, DDX21, SLC7A11, SERPINB9, NAMPT, EPHB6, IL18RAP, LPIN2, SDHB, KLK6, RNF11, IFIH1, CYB5R3, KLRB1, CBX3, ABCG4, NIPAL4, IL13RA1, NUDT4, CD96, DCBLD1, DEPDC1, NTN1, CTSF, PTPN22, SAMD9, PGLYRP2, WFS1, SCD5, IGFL2, SNX10, NAV3, VSIG10L2, EPPK1, PRSS22, F2R, THBS3, MS4A7, PODXL, DSG3, XAF1, SNRPF, SH3GLB2, PPARGC1A, PRDM1, AHDC1, MOB4, MECOM, KRT6A, CD86, PPIL1, COPS2, GLB1L3, ARHGEF28, GPC2, TBC1D8, CAPN3, GSDMB, SNRPG, RASSF4, MSMB, IFI6, UBE2N, ME1, ADRB2, TCAF2, TLE2, CRIP2, ESYT3, SLC18B1, ST6GALNAC2, CD24, SAMD8, CDKN3, PPP1R13L, CRISPLD2, NIPA2, FAM13A, GSTM2, FA2H, PLAUR, TPI1, RELL1, PSMD6, RAB5A, TMEM86A, GNA15, GREM2, PRRX1, WEE1, TPD52L1, DST, MTCL1, EPHA2, GAN, IL17F, SUCLG1, GZMA, EPHX2, CREG1, WNK2, ELK3, SEC23B, PLCXD1, EREG, NSDHL, COX5A, HMGCS2, ENDOU, ASPM, PDZK1IP1, EFR3B, TACC2, CYP26B1, TTC9, SQOR, IRX1, MAD2L1, SPIN4, KRT24, RXRA, FABP5, SOX5, SLC22A17, GBP1, KRT31, TCP1, PPA1, SELENBP1, ZBTB4, MCC, PON2, TMEM116, CKS2, CCNA2, ZNF273, CES4A, NCAPG, ENO1, GOT1, GPR183, C12orf75, DDIAS, TNFRSF10B, FCGR1A, WIF1, CMAS, SEMA7A, TNFAIP2, SRGAP2, PAPSS2, RAI14, TNFRSF1B, SPRR2B, TIGIT, CXCL10, MAPRE3, SEC24D, FGFBP1, HCK, IRX5, IGFBP7, DOK3, KLF8, HSPE1, ACAP3, FBXO45, PARP14, TEF, CD28, CARD6, C1QTNF3, VAV1, MMADHC, MT1X, CKAP4, PDK4, ARHGAP15, NDNF, GPR171, SLC15A1, FSCN1, CPA4, VSNL1, ACSF2, CYP4B1, CKMT1B, BID, ARHGDIB, NLRP2, CDHR1, CA13, WLS, PUDP, CORO2B, ACADSB, FBXW11, LAMTOR4, CASKIN1, SCEL, IL19, LEPR, SLC6A14, AIF1, NDC80, PRLR, STRIP2, VDAC3, APOL6, DCUN1D3, CCR7, TFG, ARHGEF5, EIF4A3, SOX10, DNMBP, NRTN, ZNF585A, BTBD16, ITPKB, KANK4, TMPO, PNO1, RAB27A, ATP5PF, EIF3J, SCIN, CABLES1, TLR8, GSTA3, ST8SIA4, GOLT1B, XPOT, MRPL15, SLC27A1, MBOAT2, DPYD, SEL1L3, KNDC1, DES, RETREG1, IL23A, USP6NL, MAFK, SERPINB1, TNC, HSPA13, ADGRL3, SPOCK2, STAT4, KRT6B, FERRY3, NETO2, RSPO1, PTMS, LGI3, PI15, ENTPD1, PPP1R2, SEMA4G, S100A7, ARHGAP25, DTX3L, CCL3, KCNK10, LONRF1, CNDP2, GPX3, KLK10, NYNRIN, PPARD, RAPGEFL1, PER2, GLI2, NFE2L3, SGSM2, UQCR10, SPNS2, BCL2A1, CHAC1, CERS3, BEST2, TMSB10, ACTR3, POLB, MCOLN2, PYCR1, GBP3, SLC39A6, PGK1, CNOT6, GK, BAK1, UCHL3, LCE3D, CXCR2, MCAM, RPL22L1, NUDT15, CDC20, CNNM4, TREM1, PPP1CB, FMNL1, MMP9, KBTBD8, KIF23, TCEAL3, FOXE1, DUSP14, ATP12A, ETHE1, PARP9, CD14, EPHB2, ATP5F1C, PLGRKT, CRYL1, PHYHD1, SHC1, PSAPL1, MLKL, CCL22, ADAMTSL3, SFXN3, MANSC1, SLC23A2, D2HGDH, GRIP1, THY1, KYAT3, COL17A1, ITM2A, FCER1G, C1QB, NRIP1, SPTLC2, MXD1, HIF1A, SLC2A4RG, CBX7, MMP28, RHOH, SAMHD1, HS3ST1, KRT16, SLC16A1, SLAMF1, PTGER3, CYSRT1, ACSBG1, DAD1, CLDN17, PTPRC, HELLS, TNS4, FPR1, CRIP1, CDC25A, PSMD1, LYPLA1, CYP4F22, NAA15, YOD1, LCK, ATP6V1B2, CD3D, CSPG4, ZNF717, ERCC6L, GLMN, PLAT, DSC2, EFHD2, DLGAP5, CALR, SNCA, DDX60, SRGN, GNLY, IL6ST, PER1, TRIM35, A2ML1, VCAM1, GCOM1, KIF20A, ALDH1A3, KLK8, CD4, MYOM2, PPP4R1, GPC3, DDR1, NPM1, RBM47, ECT2, DLG2, LFNG, CRCT1, G6PD, ZNF677, MS4A6A, LAMC3, GATA3, LIPG, CCRL2, LDHB, GFOD2, CCT2, ELOVL7, RND3, APOE, MID1, MRNIP, SLC16A6, CIART, UGCG, TSLIG3A, MMP19, P4HTM, ATP5F1B, SORBS1, P4HB, SERPINB7, COTL1, RFX2, ABCC3, TRPV6, HSPA14, TEX101, CACNA1H, MPZL1, TBC1D17, DUSP1, ADCY6, SDHD, NLRX1, FPR3, IFIT1, CDC25B, CD6, KRT71, POU3F1, EEF2K, CCDC71L, LAMB4, CLSTN2, MAML2, S100A9, ADGRF1, JPH2, OTUB2, TENM1, IFIT5, LYN, FXYD6, CLDN1, NGEF, CLEC3B, KYNU, S100A12, PCSK6, CSTA, BCAR3, PLAA, CHMP2B, CAPZA2, CCR4, BMP2K, SGK1, PRODH, TLR2, KRT77, ATP6V1A, MRPL13, ZNF605, DDHD1, ZNF135, COXFA4L3, PRF1, OLFM1, AGPAT5, SAMD4A, EVI2B, FAM169A, ARMCX4, NDC1, CD37, SLC1A2, PGD, PRR12, MRPL32, SASH3, EMX2, PSMD14, BACH2, ZNF662, SLC6A2, ZNF875, TSHZ2, ICAM1, EHD4, PSMA4, DNASE1L3, NBL1, HSPA5, DDX52, TNXB, CHST11, LRP4, C5orf46, POU6F1, ZNF34, EMILIN2, CDH12, HAPLN3, TRABD2B, MAGI1, USP38, TOP1, ZNF284, EIF4E, A2M, ZNF445, SOCS1, RALGDS, SNTB1, MYO1F, CASP7, BLOC1S2, CCDC69, PELI2, PRRC2B, EXOC5, IKZF3, PDLIM4, APBA1, ADAM23, MUC20, TAGAP, CASP5, SLC60A1, SYNE1, NKG7, PLVAP, DDX60L, PNPLA7, ZNF665, GPR87, OSMR, COPS3, SLC22A5, CRYAB, GJA3, NPY1R, HM13, CEP55, TSC22D3, TXNIP, ANO1, ANO9, TRMT6, SH2B3, SKA3, CAB39L, CTSB, PAN2, MYH11, TXNDC9, GIMAP6, IKBIP, ZDHHC11, CD5, GPRIN3, SIPA1L3, ITGB2, TINCR, SAT1, ADGRL2, ATP1A2, PARP12, CACNB2, TNIP3, TST, CXCL2, IFI44L, APOL1, CD53, SLC41A1, SLC30A1, AMMECR1, C1R, PCNA, IDI1, MRPL3, PLXNA2, STEAP1B, DGKA, ANKFN1, ARSF, PLA2G3, ALOX5AP, PLOD2, IL4R, NOCT, CNTNAP3, TGFBR1, OVGP1, CCT5, SERPINB4, SAMD9L, ZNF793, FASLG, CDC50A, SH2D4A, CLPX, PER3, TBXAS1, INSYN1, TMED7, CENPN, SOCS3, LILRA6, ALDH5A1, ATP6V0A4, ANXA1, NRXN3, IL15, IFITM3, PHLDA1, YES1, HBEGF, SYNGR1, MST1R, NCOR2, UBLCP1, RAP2C, NCCRP1, COL7A1, EPN3, MAT1A, AP1S3, FAM13C, CAMK4, PTPRE, HLA-DRB1, MLPH, IFNGR1, IL21R, LSS, NRAP, WIPF1, EFNB2, CSF3R, WNT5A, PRELID1, ACP5, ASCC3, PSMA5, PLCH2, MSRB1, PKD1, TAOK1, LMNB1, PSMC6, DPP6, GDPD3, CD83, PSORS1C2, ITSN2, ENTPD7, CRISP3, CELSR1, HPSE, SCARA5, SCNN1D, KRT17, IL1RN, RNASE7, SLC4A7, HS3ST6, FOXRED2, UNC5B, TRMT9B, HLF, LPXN, MANF, BST2, TDP2, KLF9, LYPD6B, RAB10, MYO1B, PLEK, BMPR1B, HLA-DRA, C1QBP, RAP2B, ATP6V1D, AIM2, CLEC7A, LYZ, SELPLG, GNPNAT1, UPP1, STEAP4, NEURL1B, ABCC1, GNAI3, DEFB4A, ZNF518B, SUB1, HLA-DQA1, SERTAD1, FZD2, CPEB4, GPR65, CD69, RUBCNL, MLXIP, JADE2, LGALS2, MREG, APOL2, VRK2, MFSD1, ARPC3, ATP13A4, KIFC2, PRKCH, HELZ2, MALT1, GART, CSF2RA, FAM162A, NUP210, KPNA3, HSPA1A, SUSD4, PRKCQ, CDON, CGAS, ZNF439, ALDH3A2, ABCA8, AREG, XDH, C1QC, FH, CLDN23, TMEM8B, RALB, IKZF1, MST1, RAB11A, EIF5, PITPNM3, NLRP1, SAMSN1, STK17B, CTSZ, STS, IFIT3, METAP1, RGS1, FAM131A, NSF, MX2, RAB11FIP3, FUT3, SLC1A6, TYROBP, EDA, WASL, ANKRD35, DCAF4, KLK13, TMEM123, SPRR3, NCF2, PPIB, DIO2, SRM, IRAK3, MTMR11, CYP1A1, MXD4, P2RX7, CD48, FUT2, IL31RA, QSOX1, COMMD8, PAIP2B, STUM, SGPP2, PLA2G4D, ADCY2, CYP7B1, MAP4K4, USP18, DBF4, LDHA, SDC4, RRM2, ANKRD18A, BCAS3, AKIRIN2, FAM111B, INHBB, VAMP7, SLC16A3, PANX1, SERPINA12, ERO1A, HOMER1, SNRPE, SERPINB13, IFI16, RGMB, TLR1, VNN1, SEC11C, CRABP2, HLA-DMB, RIPOR3, DDB2, AK7, IDO1, SARM1, CASP4, FGFR3, LAMC2, WDFY4, FAM110C, TMPRSS11E, ISM1, ITGAX, GDPD2, DNM1L, NLRC3, STRAP, TMEM176B, DBP, SCYL2, PRICKLE2, SYNPO2, SLAMF8, C12orf56, CALML3, HSD11B1, GBP6, DENND1B, RCSD1, CSF2RB, KIF2A, C1QTNF7, SIDT1, STARD4, TUBB2A, VASH1, NFIC, HLA-DOA, FBXO17, ZNF862, MALL, EEF1E1, PIK3C2G, RAB1A, SERP1, ADAMDEC1, FAM20A, NWD2, CAMP, SYTL1, CDK5R1, CLEC4E, IGFL1, FMNL2, LGALS3BP, TMED2, TFEC, FERMT1, PITPNC1, IGSF6, EPOP, PAPLN, PSME2, TRAF3IP3, S100A11, MATN2, KLF15, ITPR3, CYBRD1, GALNT16, ETNK2, TRIM15, CENPE, TOMM70, CCL5, PLEKHH1, LYPD5, PPOX, TXNL1, LRRC20, HSD17B2, SLC39A8, LGMN, CYCS, GJB6, F3, CIITA, BNIP3L, NUS1, CXCL17, SKA2, HSPA8, TCEA3, IL34, GM2A, AURKA, ATP5PB, SEC61G, NCKAP1L, GSTO1, CCN5, GBA1, ALOX12B, GJB2, HPRT1, FXYD5, CYP4F12, FMO5, PPP1R16B, CD80, DNAJB2, PLEKHA2, MYO7A, CTLA4, SPIRE1, MPHOSPH6, SLC5A1, GTF3C6, JADE1, NMI, POLR3G, SULF2, GDA, SLIRP, SPRR1A, CNFN, LDB1, RSAD2, FBLN1, LENG8, CD3G, SLC2A3, PNMA8A, S100A2, IGF1R, IL36RN, UQCRFS1, BTC, OCA2, LILRB1, TM9SF3, IL36A, PDZRN4, TMEM45A, BOC, CBX2, SNCG, ZDHHC13, UST, LAMP5, MYO1G, CD3E, FYB1, CXCL13, SEMA3D, ARHGEF40, CSTB, KLK1, METRN, H6PD, IL20, SH2D1A, IL7R, IL4I1, LAMA5, OBSL1, TMC5, HLA-DPB1, OSM, GABBR1, SULT2B1, CD209, MRPL47, KNL1, PSG4, MMP1, GALNT15, CLCN3, S100P, CHAC2, EFEMP1, DMTN, TNFSF10, RHCG, PLA2G6, HS3ST3B1, PDSS1, SIPA1L2, GLTP, PRSS27, ABLIM2, XKRX, SELE, BCAT1, MARCKS, NISCH, RLIG1, XPC, TRIM22, CD47, AOAH, SYK, ANGPTL4, CNIH1, SHROOM2, RAB31, MELK, DEPDC1B, TMEM132A, TPK1, AP2S1, APOL3, GABRA4, TRPM6, TSPYL2, ACADL, COX7B, THRA, BUB1, DZIP1L, KLC3, IRF7, RASGRP1, GYG1, LTF, CXCL3, ZC3H6, LRRC59, SCO2, SOX6, CCL4, IRS2, FCGR3B, NR4A3, ZC3H12A, HMGCR, STIL, JAML, ARHGEF10, MPEG1, TIMM17A, EHF, YME1L1, BLNK, REN, IDE, NABP1, HMOX1, CARD18, SELL, ADGRL4, KRT37, SDR9C7, BBS2, TP53I11, CALM1, GMFG, ATP5MC3, GPR68, STRC, FGD3, PALM, ACCS, ARHGEF26, ATP1B1, COQ8A, GTF2IRD2B, NTF4, PCDHGA8, IL17A, ILF2, SEC61B, RAB3B, RNF149, SQLE, DENR, TC2N, SLC25A33, SLCO2B1, COCH, CEMIP, KPNA2, NR1D1, TCF7L2, RHOB, ZFAND6, ADAM9, HSPA2, MAP3K9, SLC16A9, TRAPPC6A, CEP68, AZI2, FTH1, TMEM40, TMPRSS4, COL28A1, IFITM1, MCF2L, FHOD3, OASL, PGM2, BATF2, SH3BGRL3, TCEAL4, MNDA, ATP13A3, SLC16A5, IVL, SACK1A, NCAM1, LEPROTL1, KCNJ2, IQCN, ZDHHC21, SLCO3A1, FHL1, STAT3, CYBB, KCNJ15, CXCL11, HERC6, GLI3, EZH1, PSMA1, AGFG2, ZNF606, TMEM171, SYT8, HDAC5, AACS, LIPA, SDR16C5, CLEC5A, PDIA6, PITX1, TIMP3, SKAP1, LAIR1, GCLM, PTGS1, PRELID3B, PIGA, CEACAM1, ACOT7, CCT6A, LILRB4, CCND1, SPCS3, GSTM3, LILRB3, TPBG, CD274, TPPP, KLHDC7B, CACNA2D2, CH25H, TMEM126A, ADAM19, NOS2, CHI3L2, PRSS23, MACO1, SPON2, EIF4EBP1, ZWILCH, MCUB, PPP1R1B, COBL, PTCH1, GHITM, ELL2, BMAL2, UNC93A, CFB, IL37, PHYHIP, SLC45A4, EDIL3, PLSCR1, SERPINA1, LGR5, ZSCAN18, TNFRSF21, TMEM167A, SCD, PI3, WDR53, PLEKHG5, GBP4, MEF2D, PHLDB1, CD163, TNNT1, BZW2, SLC25A5, MPZL3, NPM3, SPRR1B, CXCL9, ISG15, AKR1B10, GIGYF1, KIAA1549L, LAT2, GAL3ST4, ATG16L2, PDZD2, CST7, ANGPT2, LRRC55, SLC25A29, NOL3, S100A6, DHRS9, KRT73, BNIP3, CXCR4, CXCL16, RAB40C, CASK, PTPRS, CMTM6, PSMB6, ATP6V1G1, PIK3AP1, PCP4L1, ANKRD33B, RORC, HMGCS1, ATP1B3, COL4A5, SP140L, GAS6, EVI2A, LTBP4, CCNC, NOS1, TMEM45B, ESPN, ABCA12, SYNE2, CHRNA9, PTX3, HS3ST3A1, LAMP3, NAA50, UBE2F, GBP5, ZNF704, HSPB7, LTB, IL36G, ZFP92, NES, WDR72, TNFRSF9, UQCRH, MAPK8IP3, SORBS3, TAF13, CCNB1, EPHX3, RBBP6, LCP1, IFI44, HK2, PTAFR, S100A8, SMOX, WFDC2, PYROXD2, HAL, CD36, GCH1, VBP1, LRP8, TRIM14, AASS, PTPN21, SFXN1, GMFB, JAG2, FAM43A, FCHSD1, IRAK2, PSMC4, RGS20, ARL5B, IGFBP5, HLA-DRB5, CLIC4, TYMP, GALNT6, PNP, SOX9, KIF11, ENG, CHL1, ST6GALNAC1, SGSM1, SPTSSA, CD177, PLLP, OAS1, TOM1L2, AFAP1L2, PLA2G2F, KAT2A, PGBD5, TMEM176A, OTUD7A, CD247, ZNF703, TGM1, CILP, ECHDC1, ARF4, CCL20, CPXM1, TRAM1, CORO1A, CYP3A5, WNT2B, CDK1, RYR3, APOD, VWA5A, IER3IP1, UTP11, MYCL, ZFAND5, TSNARE1, PIK3CG, CROCC, SPINK1, TXNDC17, CD84, SLC26A4, CXCR6, LCP2, IL33, BZW1, FZD5, HCLS1, SKIL, ZNF471, ELOVL1, PTPN7, CASP10, TDO2, FOS, TTK, DLD, CCR1, ACACB, COL21A1, CD8A, C6orf62, CMYA5, TTLL3, ODC1, ADA2, LPCAT4, CXCL1, CMTR2, SYT17, SGO2, SELENOF, NOP53, CD74, AUNIP, IL2RA, TNIP1, SOD2, MINPP1, TGFBI, RTN4RL1, PGAM1, DMD, CWH43, JAK3, CEP126, TIPRL, CYTIP, LRRN4CL, COL6A6, ELOVL4, LAPTM5, MYEOV, AMY2B, HAT1, CD163L1, SLC47A1, HIF3A, LRG1, NEFL, ID1, PRELP, CXCL8, TREX2, CKB, SLC25A27, SMIM10L2A, SRGAP2C, COL4A1, MPZL2, CYP24A1, LAP3, INA, KLHL6, TMEM132C, LILRB2, C3orf52, EPN2, TMEM43, ZNF577, P2RY13, CDC50B, KRT15, ID4, B3GNT5, P2RY10, SMAGP, ADAP2, HRH2, TOGARAM2, CCNE1, ERBB4, VMP1, OAS2, RAN, C19orf18, UCP2, FLT1, AMPD3, MCM6, GZMB, BTNL9, HAS3, CTSL, GGCT, RASSF2, CCL18, TDG, ELN, CRLF2, NFIX, TMPRSS11D, BRD3, GLUL, ZBP1, TUBB6, RNASE6, HSPA12A, SUN1, STAT1, PGLYRP4, CCL13, MYADM, CCNF, DNM1, ADAM33, LSP1, CACNB4, GINS3, NUPR1, TMEM132B, ITGAL, GPAT3, VCP, HMOX2, LYPD1, GGA2, GPC1, CD2, SPATA6L, IRF8, CTSS, TNK2, RB1, MTURN, TXNRD1, TOX3, MUC4, FZD8, PPIF, HLA-DPA1, NT5C2, HYAL4, CAMSAP3, TMED5, RAC2, SOX7, CHAD, TGFA, MFSD2A, C14orf132, S100A16, CAPS, PLIN5, DUSP6, FAM3D, APOL4, USP2, TUBA1A, ARL11, CTSC, PBK, STEAP1, NEIL1, SLC46A2, MTHFD2, MOSPD1, ZNF652, FOSL1, TRIM10, ABHD17C, GLIPR1, MX1, SLPI, DKK3, ACER3, PSMD12, SOD3, GOT2, SNX20, PNPT1, ARG2, IL10RA, AGAP2, CFAP70, PLAU, SMPD3, ATP11B, CRY2, WNT7B, ZNF770, SERPINB3, AHCY, CYTH4, GUCY1A2, BRK1, SLA, LGR6, PPP6C, TM4SF1, SLC26A9, ACSS1, TGFBR3, CCDC127, LUM, BIRC5, STK17A, NRBF2, CARHSP1, WFDC12, KLHL5, C3AR1, DUSP16, IDH3A, STT3B, MAMDC2, CHP2, UBA6, SUSD2, TNFSF14, CAP1, MAP3K5, TPPP3, LSAMP, METTL9, TICRR, MEGF6, MISP3, PIK3R5, RND1, MMP12, PAMR1, FAM234B, TMEM170B, EIF2S1, TESK1, C1QA, EPSTI1, FCGR2A, PTTG1, PRSS3, SLC43A1, UQCRQ, HIGD1A, PLBD1, TGM3, TWF1, MAPK6, CRLF1, PSMA7, KCNMB4, SSR3, CGNL1, CNTNAP3B, TNFRSF25, NRG1, ANKH, ELF3, UBE2G1, ADH1B, TMEM165, POMP, ANKRD22, XBP1, YWHAQ, RDH16, COL6A5, CNTNAP2, JDP2, RAB38
